Paper: PMC8233163
Gene lists read by software from the paper's tables and supplementary files (Rummagene). Names were converted to human gene symbols, whatever the organism studied; row order is not kept.

Column: main.nxml--Gene
Caption: amplification of apoptosis-related genes and STAT genes. Amplification using different primer sets shown in **Table 1**  The primer sequences of apoptosis-related genes and STAT genesp53Bcl-2BaxSTAT1STAT3STAT5BGAPDH
Genes (5): BCL2, GAPDH, STAT1, STAT3, STAT5B
